Paper: PMC7491085
Gene lists read by software from the paper's tables and supplementary files (Rummagene). Names were converted to human gene symbols, whatever the organism studied; row order is not kept.

Column: 40104_2020_498_MOESM1_ESM.docx-0-Gene2
Caption: mucosa samples were analyzed for gene expression by quantitative real-time PCR (qRT-PCR). Briefly, approximately **1**  Additional file 1: Supplementary Table 1. Gene-specific primer sequences and PCR conditions1. 1Thermal cycling conditions were 95 °C for 20 s and 95 °C for 1 s, followed by 40 cycles with 20 s at 60 °C. 2CLDN1 = Claudin 1; GAPDH = Glyceraldehyde 3-phophate dehydrogenase; IL1B = Interleukin 1 beta; IL6 = Interleukin 6; MUC2 = Mucin 2; OCLN = Occludin; PTGS2 = Cyclooxygenase 2; TNF = Tumor necrosis factor alpha; ZO-1 = Zonula occludens-1. 3Accession number in GenBank database. Supplementary Table 2. Red blood cell profiles in enterotoxigenic E. coli F18 challenged pigs fed diets supplemented with probiotics a,bMeans without a common superscript are different (P < 0.05). 1RBC = red blood cell; HGB = hemoglobin; HCT = packed cell volume; MCV = mean corpuscular volume; MCH = mean corpuscular hemoglobin; MCHC = mean corpuscular hemoglobin concentration; RDW = red cell distribution width; MPV = mean platelet volume. Each least squares mean represents 8–10 observations. 2fL = femtolitre (10− 15 L). 3PRO1 = Bacillus subtilis DSM 32540. 4PRO2 = Bacillus pumilus DSM 32539. Supplementary Table 3. The relative abundance (%) of top four enriched families in different segments of the intestine of enterotoxigenic E. coli F18 challenged pigs fed diets supplemented with probiotics. a-eMeans without a common superscript are different (P < 0.05). Each least squares mean represents 8–10 observations. 1PRO1 = Bacillus subtilis DSM 32540. 2PRO2 = Bacillus pumilus DSM 32539
Genes (8): TJP1, MUC2, OCLN, GAPDH, PTGS2, TNF, CLDN1, ACTB
